Paper: PMC4690656
Gene lists read by software from the paper's tables and supplementary files (Rummagene). Names were converted to human gene symbols, whatever the organism studied; row order is not kept.

Column: rbccv-30-05-0520.nxml--Accession_ID
Caption: Post-CPB gene expression in patients with POAF+NCD compared with POAF+NORM - complete listANKMY2ANKRD6AP4E1BCS1LCDS2CEBPGCLEC2BDACH1FKBP9GOLT1BGTF2H2HIST2H2BE (includes others)HIVEP2KMOLOC100506328LOC728613MAPK14NEK6PDS5BPMM1PPP2R1BRIOK1RNF144BSIVA1SLC27A3SLC39A8SULT1B1SYNE1TIMM23TOR1AIP2TTLL12TUBB6YIPF4ZCCHC10ZDHHC12ZNF226ZNF350
Genes (34): ANKMY2 ANKRD6 AP4E1 BCS1L CDS2 CEBPG CLEC2B DACH1 FKBP9 GOLT1B GTF2H2 HIVEP2 KMO MAPK14 NEK6 PDS5B PMM1 PPP2R1B RIOK1 RNF144B SIVA1 SLC27A3 SLC39A8 SULT1B1 SYNE1 TIMM23 TOR1AIP2 TTLL12 TUBB6 YIPF4 ZCCHC10 ZDHHC12 ZNF226 ZNF350
